Gene lists read by software from the paper's tables and supplementary files (Rummagene). Names were converted to human gene symbols, whatever the organism studied; row order is not kept.

Genes (84): MAF POU4F1 HOXA1 POU3F1 NCAN MEPCE HAND1 CBX4 CACNA1H DYRK1A RHOBTB2 USP34 TNKS HRCT1 NUFIP2 AXIN2 ARID1B SORBS2 CHD8 SKIDA1 ZCCHC14 BRD4 PBXIP1 RNF111 FAM76B NKD2 ABTB3 BEAN1 GTF2A1 HRC SHANK1 ZIC2 ONECUT2 GSX2 POU4F2 DLX2 MEOX2 CACNA1B MECP2 GATA6 ZIC3 PRICKLE3 OTX1 RBM33 AMOT PRRT1 DLX6 POU3F3 MAFB LRCH1 ZNF609 PLK2 ERC2 NLK MAFA BMP2K BRPF1 NR4A3 NKD1 ONECUT1 KCNN2 SYNGAP1 SLC39A6 DLGAP3 YY1 CACNA1A CACNA1G FOXG1 ATN1 FBXO41 TAF2 ZNF281 PRDM13 VGLL3 SOWAHC FOXF2 C21orf58 FOXB2 AUTS2 TBX1 HOXA9 IQSEC2 CCNT1 CBL
Column: pgen.1000397.s010.xls-His-Ensembl
Caption: to cover all possible functionally significant repeats [25]. Our search identified 86 Ensembl genes (**Table S1**)  Results of the bioinformatics screen used to identify human proteins containing at least one His-repeat of 5 or more residues.(0.04 MB XLS)  Click here for additional data file

Genes (82): KCNN2 CCNT1 ZIC2 SORBS2 SYNGAP1 FOXG1 ZNF281 USP34 CBX4 ZNF609 IQSEC2 PLK2 MAFB NLK MAF HOXA9 FBXO41 GSX2 CACNA1B MAFA SHANK1 MEPCE HRC MEOX2 SLC39A6 PRRT1 FOXB2 TAF2 ONECUT2 ZIC3 NR4A3 CBL PRDM13 NKD1 RNF111 ATN1 BEAN1 ARID1A GTF2A1 POU3F1 CACNA1G HOXA1 BRD4 ABTB3 TNKS AUTS2 C21orf58 CHD8 TBX1 PBXIP1 AXIN2 HAND1 MECP2 RHOBTB2 YY1 RBM33 OTX1 DLX6 VGLL3 CACNA1H FOXF2 ONECUT1 DLX2 AMOT GATA6 ERC2 DYRK1A POU4F2 LRCH1 DLGAP3 HRCT1 SOWAHC NKD2 BRPF1 POU4F1 ZCCHC14 NCAN PRICKLE3 RBM15B POU3F3 BMP2K FAM76B
Column: pgen.1000397.s010.xls-His-HUGO

Genes (12): NKD1 CCNT1 CACNA1H ONECUT2 CACNA1G POU4F2 MAF DLX6 NKD2 ONECUT1 YY1 MAFA
Column: pgen.1000397.s011.xls-paral_with_repeat-Ensembl; pgen.1000397.s011.xls-paral_with_repeat-HUGO
Caption: them had been presumably formed by gene duplication at the dawn of vertebrate evolution (**Table S2**)  Results of the analysis to identify the paralogues of the genes encoding proteins with His-repeats in the human genome.(0.04 MB XLS)  Click here for additional data file

Genes (28): ONECUT1 ONECUT3 NKD1 HOXB4 CCNT2 NRL NKD2 MAFA HOXB6 MAFG HOXD9 MAFK NKX3-1 MAFB ZFP42 HOXA6 HOXD4 HOXC4 MAFF HOXA4 MAF HOXA1 CACNA1H POU4F3 CACNA1I DLX1 CACNA1G ONECUT2
Column: pgen.1000397.s011.xls-paral_with_repeat-Hs_paralogue

Genes (30): POU4F3 ONECUT3 HOXD4 HOXD9 HOXB4 HOXB6 MAFK YY2 CCNT2 MAFB MAFG HOXA4 ONECUT2 NRL HOXA6 HOXA10 NKD2 CACNA1I DLX1 ZFP42 HOXC4 NKX3-1 ONECUT1 MAFF CACNA1H CACNA1G NKD1 HOXA1 MAFA MAF
Column: pgen.1000397.s011.xls-paral_with_repeat-paral_HUGO

Genes (43): POU3F1 CACNA1A MECP2 NR4A3 HAND1 RHOBTB2 FOXB2 ZIC3 MEOX2 ERC2 AUTS2 POU3F3 SYNGAP1 ZNF609 VGLL3 BRPF1 FAM76B IQSEC2 SOWAHC KCNN2 FBXO41 OTX1 SLC39A6 GSX2 DLGAP3 ABTB3 ZNF281 HOXA1 BMP2K MAFB PBXIP1 CBX4 GATA6 SHANK1 FOXF2 CACNA1B ARID1B AMOT CBL AXIN2 TBX1 DYRK1A ZIC2
Column: pgen.1000397.s011.xls-paral_no_repeat-Ensembl; pgen.1000397.s011.xls-paral_no_repeat-HUGO

Genes (93): HAND2 FBRS MAFK AXIN1 BRPF3 KCNN4 ZIC3 HOXA4 SOWAHA HOXC4 GATA1 DLGAP2 NKX3-1 RHOBTB1 SOWAHB ARID1A NRL MAFA SHANK2 HOXB6 SLC39A10 HOXA6 RASAL2 VGLL2 CBX8 DLGAP4 SULT1C3 ZNF365 FBRSL1 ERC1 DLX6 MAFG CACNA1A GSX1 TBX10 SULT1A1 DAB2IP DLGAP1 CACNA1E KCNN3 OTP OTX2 BRD1 GATA2 ZIC1 CBLC MAF SULT1A4 SHOX AAK1 CBX7 ZIC2 HOXB4 DLX1 FOXB1 CRX FOXR2 AMOTL2 SULT1C4 DYRK1B POU3F3 SULT1E1 HOXD4 FOXN4 SULT1C2 CBX2 FAM76A SLC39A5 NR4A1 CBLB IQSEC1 SULT1B1 HOXD9 SULT1A2 ZNF608 MBD4 SHOX2 NR4A2 IQSEC3 POU3F2 GATA3 CACNA1B MAFF KCNN1 GATA5 AMOTL1 SOWAHD FOXF1 FOXR1 POU3F1 VGLL1 POU3F4 GATA4
Column: pgen.1000397.s011.xls-paral_no_repeat-Hs_paralogue

Genes (95): RASAL2 GSX1 SHANK2 CCPG1 HOXB4 ZNF608 VGLL1 IQSEC3 HOXA10 POU3F4 FOXB1 SULT1A2 ZIC1 ABTB1 HOXA4 CBX2 DLGAP1 FBRS SULT1C4 SLC39A10 AXIN1 CRX FOXN4 KCNN1 MAFK ERC1 MAFG HAND2 GATA5 FOXF1 ZNF365 CACNA1A MAFF TBX10 AMOTL2 POU3F2 HOXB6 CBLC AMOTL1 KCNN3 OTP GATA2 FOXR1 HOXD9 CBX8 IQSEC1 SOWAHB GATA1 SHOX2 SLC39A5 POU3F1 NRL VGLL2 POU3F3 GATA4 ARID1A SHANK3 DLGAP2 HOXD4 GATA3 MAFA ZIC2 SULT1E1 BRPF3 CBX7 DAB2IP SULT1C3 HOXA6 SULT1C2 KCNN4 ZIC3 DLX1 DLX6 FOXR2 NR4A2 HOXC4 NR4A1 DYRK1B CACNA1E MAF CACNA1B SULT1B1 AAK1 DLGAP4 SOWAHA RHOBTB1 SHOX CBLB FAM76A SOWAHD OTX2 SULT1A1 MBD4 NKX3-1 BRD1
Column: pgen.1000397.s011.xls-paral_no_repeat-paral_HUGO

Paper: PMC2644819
